Paper: PMC6903725
Gene lists read by software from the paper's tables and supplementary files (Rummagene). Names were converted to human gene symbols, whatever the organism studied; row order is not kept.

Column: pone.0225834.s005.xlsx-S3_Table-Unnamed_6
Caption: genes within 40kb on either side of each marker were identified and listed in **S3 Table**  List of genes local to the 22 non-coding SNPs identified by random forest (RF).The SNPs identified by RF may harbor regulatory elements that affect nearby genes. Listed all genes within 40kb upstream (negative distance from gene) or downstream (positive distance from gene) of the 22 identified SNPs.(XLSX)  Click here for additional data file
Genes (45): MIB1 COL26A1 MAPRE2 DTNA TERF2IP GAS2L2 ARHGEF26 GLI2 CRHR2 F9 TMPRSS7 ABHD10 RAB20 SLC7A9 STARD9 MMP28 TAF15 CDAN1 PTK2 NOC4L KARS1 SIX4 MCF2 CHST4 TXLNG ADAM12 ADAT1 CHST6 TAGLN3 DHX36 NAXD GPATCH1 RASL10B AP2B1 SIX1 ITGA9 SYAP1 RBBP7 MNAT1 RALYL GABARAPL2 EXOC4 RHPN2 ABI3BP PHLDB2

Column: pone.0225834.s011.xlsx-Sheet1-Unnamed_1
Caption: component ontology is detailed in S8 Table. Additional analysis of biological significance was performed (**S9 Table**)  Description and GO annotation for the genes associated with SNPs from RF and selective sweep analyses.(XLSX)  Click here for additional data file
Genes (36): SYAP1 RHPN2 FAAP24 DTNA RALYL MIB1 CEP89 METTL14 COL26A1 ITGA9 ADGRD1 MNAT1 SEC24D CRHR2 ARHGEF26 TSNARE1 AP2B1 MCF2 SIX4 GALNT9 GLI2 EXOC4 SLCO1B1 NOC4L ZNF827 PTK2 ADAT1 ABI3BP TAGLN3 SLCO1B3 MMAA NAXD TXLNG SMAD1 STX2 ADAM12
